Source: Rummagene, which extracts columns of genes from supplementary tables. Genes are given as human symbols even where the study used another organism, and not in the table's order.

Genes (456): MAP2K3, C1QTNF6, ZNF532, PAFAH1B1, PABPN1, WHR1, GHDC, HOMEZ, H2AC15, TET3, INPP5A, C14orf93, NDST2, BSDC1, C18orf32, ANG, STARD7, CEP19, ZNF174, RAB22A, ZIC2, TSEN2, P4HB, DUSP3, EARS2, PCSK9, KANK1, ZSWIM1, DPH7, GSTT2, TENT2, RGS2, WBP1, MCUR1, MCM5, TBC1D2B, RIC8B, INPP1, ANKRD27, PSMF1, SPATA24, FAM131A, QTMAN, CDCA7L, VTI1B, LRRC47, PGM2L1, ASPHD1, DCAF15, PLEKHO2, TM9SF4, ENC1, MFAP3, MPP7, ZBTB10, H2BC18, GORAB, GRSF1, ZNF275, RMDN3, SBDS, CEP164, BIRC3, ZNF473, NOP58, CLIP1, TRMT6, GNL3L, GAGE2C, UBE3B, DBP, DUSP7, PRDM11, TPD52L2, YPEL5, MIEF1, HASPIN, DYRK2, ARHGAP12, LIN54, IFITM1, AUTS2, PRR14, TMEM39B, ATP2A2, SLC10A7, VAMP8, IFFO2, PHC2, PSME3, BCAR1, MOSPD3, RARS1, NXT2, SEC11A, ASF1A, TSC22D3, KLF7, SCYL1, WIZ, LAGE3, DHCR24, CDK17, CDC50A, ZNF772, SPRING1, ULK4, MORF4L2, PPP1CB, PEF1, PLEK2, PTBP1, CEP20, ADO, SSR1, TAF5, MSANTD2, RMND5A, MESD, NOTCH2, MED25, GLTP, MGST3, MICA, TMEM38B, WDR45B, APAF1, PIGA, SLC38A7, PHETA2, ARL17A, ATG9A, DCTN3, RRP7A, SURF4, RDH10, SLC6A8, SNX6, GAGE2E, ALDH18A1, ZDHHC5, SGPP1, IPPK, SCOC, RPS6KA3, MT2A, ENTPD5, HLTF, TMED10, NFATC2IP, FNIP2, SAFB, MPST, CNOT11, RXRA, CREB3L4, GM2A, TCF7L2, PARP9, HMGN1, SAP130, MAPK6, MICB, COPS7A, MAGI3, AK3, CRK, TLE1, FZD3, C8orf82, PLAU, BDNF, BRMS1L, DDX20, ALCAM, H3C1, PIK3R3, SLC25A46, TMEM245, RNF212, TEX261, DDHD1, RTN4IP1, LZTFL1, NASP, CPTP, SERF1B, LTBP1, MIF4GD, BICD2, SCHIP1, HOXA13, C11orf68, TMEM70, DDT, NT5C, SPAG9, VANGL1, RSU1, WDFY1, URM1, HS6ST1, TBPL1, SDC1, ZNF419, INTS5, ZBTB48, OSBPL8, CETN2, SLC25A24, TYW2, FBXL14, ZNF22, EXOC4, GCNT2, ZNF557, IST1, B4GALNT1, YBX3, MOB3A, TRAM2, NFKB1, SMIM15, OXSR1, PRPF39, BNIP1, MAPK9, SLC37A4, ZNF274, CADM1, PLPP6, HYKK, RIDA, ATP6V0A4, SLC15A4, ZXDB, AGBL5, MAPRE3, B3GLCT, PRRG1, CAPZA1, PIAS2, NBR1, RPN1, TLX3, LBH, HEY1, AGPAT2, MPDU1, SOX4, PTAR1, TMED7, LRRC27, TOB2, STK35, TSPAN13, WSB2, CEBPB, FAM89A, PRMT6, ENTPD6, PPT2, TFAP4, CCDC127, CSF1, BCAT2, EPHX1, GLUD1, IPMK, RNPS1, MT1F, CDC123, LDHA, VRK3, VPS72, NUP133, OCRL, LAMTOR1, ANKRD52, BCDIN3D, IL17RC, PI4KB, DONSON, GDPGP1, FUBP3, AASDHPPT, GAGE12I, ALOX5AP, RPS6KA1, CARD19, EIF1, ADIPOR1, PRKAG2, GPHRB, RDM1, MCRIP1, TFPI2, LIN7B, VEGFB, TMEM134, DTD2, PI4KA, KTI12, MIGA1, FZD5, TIMCC, CLEC16A, SNX15, ATP5PD, LIMK1, PSMG3, ZFAND2A, EFNB2, NMRAL1, CPE, CTDSP2, SNX2, CKLF, ETHE1, ABHD3, SMYD3, YME1L1, POC1B, ZNRF2, NPLOC4, FN3KRP, DHX40, ACAD10, SCFD2, ZNF124, ADCK1, LEPROTL1, PDGFC, P2RY2, TJP1, WWP1, CMTR2, FRMD8, CCNI, TGIF2, GATAD2A, OR51B5, CP, RWDD2A, NOAZFP, CA2, LRRC8A, DENND10, MOSMO, BEND3, INTS15, BEX3, METAP1D, BBLN, TNFAIP2, PHF13, HES7, CIB1, IFIT1, HEATR1, CDPF1, LY6G5B, ANKLE2, TTC9C, RAB4A, LMBR1L, AP5S1, EMC6, BLOC1S1, PDE7A, IDI2, GMFB, NUTF2, RNF8, FCHO2, NUDT5, ARFIP1, PNPO, TACC2, SPAG4, KLHDC10, TOMM5, EIF1B, RPL9, NEURL4, PARS2, GLIPR2, ORC3, GCNT1, VEZF1, RAB4B, BOK, MPPED2, HOXD8, SLX4IP, STAT5B, TRAK2, TBC1D22B, FAM219B, ZNF26, PTPN21, MTMR12, KLHL7, CALCOCO1, MRPS7, NAA38, TRAPPC10, C4orf46, HEATR6, CSTF1, FYN, MISP, DCTN4, SLC7A1, DUS2, ATG16L1, SLC39A13, ZBTB2, CDK9, COQ6, RARG, FAM13C, CLN3, TBC1D14, RCC2, TIMM10B, GPHRA, MAPK8IP1, C5orf15, HMGCR, ABCB6, PRR4, ZNF527, MAX, RNF19B, CHMP6, ABCB9, YIPF5, PUS3, C9orf85, TICAM2, MED20, MOV10, TRAF3, ATRN, COX6A1, DPY19L4, SAMD1, ZCCHC8, API5, ISY1, SPOP, CCNE1, RTN4R, CASP1, SLC12A7
Column: pone.0126535.s008.docx-0-GENE
Caption: Genes with a score of 1.5 or greater were designated as the target set (**S1 Table**)  Experimentally identified targets of miR-191.(DOCX)  Click here for additional data file

Paper: PMC4439112
